Paper: PMC7062513
Gene lists read by software from the paper's tables and supplementary files (Rummagene). Names were converted to human gene symbols, whatever the organism studied; row order is not kept.

Column: JEM_20191226_TableS5.docx-0-Abbreviation
Caption: Xul-5-P, xylulose-5-phosphate; α-KG, α-ketoglutarate. The full names of enzymes used here are listed in **Table S5**  lists the full names of enzymes used in Fig. S1  Click here for additional data file
Genes (32): GOT2 SHMT2 PHGDH MDH1 GLS ACLY PSPH H6PD ME2 IDH1 GOT1 PC MTHFD2 PCK1 ACO1 PCK2 NNT IDH2 GLUD1 ME3 MDH2 ME1 GPD1 PGK1 PSAT1 PDP1 PGAM2 MTHFD1 GAPDH SHMT1 ACO2 PKM
